Paper: PMC10556948
Gene lists read by software from the paper's tables and supplementary files (Rummagene). Names were converted to human gene symbols, whatever the organism studied; row order is not kept.

Column: main.nxml--Gene
Caption: the differentially expressed genes into functional groups and shows the expression levels by heatmap. **Table 2**  Significantly differentially expressed genes compared with the no-stenosis group∗Moderate + severeARG2TLR4IL4RPL13 ATGFB3TGFBR1TGFBR3FOXO1RUNX2MMP7MMP9PLGENO1LGALS3SOX2EGFRGRNLEF1RUVBL2S100A4MAP3K1HIF3AHIF1AAPEX1ALDOCBNIP3LIER3ATR
Genes (27): ALDOC APEX1 ARG2 ATR BNIP3L EGFR ENO1 FOXO1 GRN HIF1A HIF3A IER3 IL4 LEF1 LGALS3 MAP3K1 MMP7 MMP9 PLG RUNX2 RUVBL2 S100A4 SOX2 TGFB3 TGFBR1 TGFBR3 TLR4
